Paper: PMC9033586 (part 4 of 6)
Source: Rummagene, which extracts columns of genes from supplementary tables. Genes are given as human symbols even where the study used another organism, and not in the table's order.

Column: 41556_2022_866_MOESM4_ESM.xlsx-13-Unnamed_50
Caption: from nine patients with a neoplasm and nodal FL samples from ten patients (Fig. **1**)  Supplementary Tables 1–23
Genes (128): ABCG2 ADAMTS1 ADIRF ANXA1 APOLD1 ARL4A ARRDC2 ATOH8 B2M BST2 BTG2 CA4 CALCOCO2 CALCRL CAV1 CAVIN2 CCDC186 CCL14 CCN1 CCN2 CCND3 CD300LG CD9 CDC42EP4 CDKN1C CEBPB CEBPD CETP CFD CFH CHMP5 CSRNP1 CTSC CYTL1 DDIT4 DHRS3 DNASE1L3 DUSP1 EDNRB EGR1 EPHX1 F2RL3 FABP5 FAM107A FKBP5 FOS FOSB FRY FXYD5 GFOD1 GSN HERPUD1 HLA-DPA1 HLA-DQA1 HLA-DRA HLA-DRB1 HLA-DRB5 HMGB2 HSPA1A HYAL2 ID1 ID2 IFI27 IFI44L IFI6 IFIT1 IFITM1 IFNGR1 INMT IRAK3 ITM2A JUN JUNB JUND KLF2 KLF4 KLF6 KLF9 LCN6 LIFR LTC4S LY6E MAP1LC3B MGP MT-CO1 MT1E MT1M MT1X MT2A MTUS1 MYL9 NEDD9 NR4A1 OSBPL1A PDK4 PIK3R3 PLAC9 PLAT PLPP1 PMP22 RGCC RHOB RNF115 S100A10 SCARB1 SEC14L1 SELENOP SELENOW SERPINI1 SH3BGRL2 SPARCL1 SPINK5 SPP1 SRGN TACC1 TFPI TIMP3 TMCC3 TMEM150C TMEM204 TPD52L1 TPM1 TSC22D1 TSC22D3 TXNIP ZBTB16 ZFAND5 ZFP36

Column: 41556_2022_866_MOESM4_ESM.xlsx-13-Unnamed_56
Caption: from nine patients with a neoplasm and nodal FL samples from ten patients (Fig. **1**)  Supplementary Tables 1–23
Genes (195): ABCF1 ABI3 ACBD3 ACTG1 ACTN1 ACTN4 ADAMTS4 ADAMTS9 ADGRG1 ADM5 AKAP12 AKAP13 APLNR ARGLU1 ARHGAP23 ARHGEF15 ARID5B ARPC5L ARRDC3 ATP1B3 BACE2 BAG3 BCAR1 BCL3 BMPR2 C11orf96 C8orf33 CALD1 CARHSP1 CASKIN2 CASP4 CCDC85B CCL2 CCND1 CD200 CD36 CD93 CDH5 CHD4 CLIC1 CLIC4 COL15A1 COL18A1 COL4A1 COL4A2 CRYBG3 CX3CL1 CXXC5 DAB2 DDX21 DDX3Y DLC1 DNAJC2 EFHD2 EGFL7 EIF2S2 EIF3J EIF5B ELK3 ENO1 EPB41L2 ETS1 ETS2 FAM110D FAM241A FAM43A FAM89A FERMT2 FSCN1 GBP2 GJA1 GNL3 GPR146 GPR4 GRAMD1A HAPLN3 HIC1 HIF1A HSPA5 HSPG2 ICAM2 IFI16 IFITM2 IGFBP7 IL32 IL3RA ISG20 ITGA5 JCHAIN KDR LAMB1 LGALS1 LIMCH1 LMNA LMO2 LRRC32 MACF1 MALL MAP3K11 MAP4K4 MAST4 MCAM MCTP1 MEOX1 MGLL MLEC MRPL17 MSN MSX1 MTHFD2 MTPN MYH9 NAMPT NBL1 NDRG1 NECTIN2 NES NIFK NNMT PCDH17 PFDN2 PGS1 PIM3 PKIG PLAU PLAUR PLEKHG1 PLEKHO1 PLPP3 PLVAP PNP POMP PPA1 PTPN12 PTPRE PUM3 RAB13 RAI14 RALGDS RBP1 RBP5 RBPMS RELB RELL1 RFLNB RHOC RNF145 ROBO4 ROCK2 RRBP1 S100A16 SBNO2 SEMA6B SERBP1 SERPINH1 SH2B2 SHB SOX17 SOX18 SOX4 SOX7 SPNS2 SPRY1 SRGAP1 SRSF4 SSH1 SVIL SYNPO TARS1 TBC1D1 TCIM TGM2 TM4SF1 TNFRSF12A TNFRSF1A TNFRSF1B TNFRSF4 TNIP2 TPM4 TRIM47 TUBB6 UGCG UPP1 VASP VCL VGLL4 VSIR VWA1 VWF WARS1 WDR43 ZC3H15 ZNF385D ZNRF1 ZYX

Column: 41556_2022_866_MOESM4_ESM.xlsx-13-Unnamed_61
Caption: from nine patients with a neoplasm and nodal FL samples from ten patients (Fig. **1**)  Supplementary Tables 1–23
Genes (163): ABCG1 ABCG2 ADIPOR2 ADIRF AFF1 ANKS1A APOLD1 ARF4 ARHGDIB ARL4A ARL6IP1 ARRDC2 ATOH8 B2M BAIAP2 BATF BTG2 CA4 CALCOCO2 CAVIN2 CCDC186 CCDC68 CCL14 CCND3 CCNI CDC42EP3 CDC42EP4 CDKN1B CEBPB CEBPD CETP CFD CFH CHMP5 CLDN5 CNN3 CTDSPL CTSC CYTL1 DDX3X DNAJA1 DNAJB4 DNASE1L3 DUSP1 EDNRB EGR1 EPHX1 F2RL3 FAM107A FBXO31 FGD4 FKBP5 FOS FOSB FOXO3 FRY FTH1 FXYD5 FYN GFOD1 GNAI3 GSN GTF2B GYPC H2AX H3-3B HERPUD1 HEXIM1 HIF3A HLA-B HLA-DQA1 HLA-DRB1 HLA-DRB5 HLF HMGB2 HSPA8 HYAL2 ID2 ID3 IDI1 IER5L IFI27 IFI44L IFI6 IFIT1 IFIT3 IFITM1 IFNGR1 ING1 INMT IRAK3 IRF1 ITM2A ITM2B JUNB JUND KCTD3 KLF2 KLF4 KLF9 LIFR LMCD1 MAFF MAP1LC3B MGAT4A MGP MIDEAS MLF1 MT1E MT1M MT1X MT2A MTUS1 MX1 MXD4 NASP NFIB NFKBIA ODC1 OSBPL1A PCF11 PDK4 PER1 PLPP1 PPP1R10 PPP1R15A PRDX1 PRSS23 RASSF1 RGCC RNF115 RPGR RSRP1 SEC14L1 SELENOP SELENOW SEPHS2 SERTAD1 SERTAD3 SH3BGRL2 SOD2 SPP1 SRGN TACC1 TFPI TIMP3 TIPARP TMCC3 TMEM204 TNFRSF10D TOX2 TSC22D3 TSPAN13 TUBA1A TXNIP UBB UBC UBE2S WNK1 ZBTB16 ZC3HAV1 ZFAND5 ZFP36

Column: 41556_2022_866_MOESM4_ESM.xlsx-13-Unnamed_67
Caption: from nine patients with a neoplasm and nodal FL samples from ten patients (Fig. **1**)  Supplementary Tables 1–23
Genes (171): ABCF1 ACBD3 ACKR1 ACTN1 ADAMTS4 ADAMTS9 AKAP12 AKAP13 ALDH1A1 APLNR APP ARGLU1 ARL4C ARPC5L ATP1A1 BASP1 BAZ1A BCAR1 BCL3 BMPR2 BZW2 C11orf96 CALD1 CAV1 CCDC85B CD93 CDH5 CHD4 CHD7 CITED4 CLIC1 CLIC4 COL4A1 CPE CRYBG3 CXXC5 DAB2 DDX21 DDX3Y DLC1 EGFL7 EGLN3 EHBP1L1 EHD1 EIF1AY EIF2S2 EIF3J EIF5B EMP1 ENPP2 ENPP6 EXOC3L2 FAM110D FAM43A FAM89A FERMT2 FJX1 FOXC1 FSCN1 GJA1 GPR4 GSPT1 H4C3 HHEX HIF1A HSPG2 ICAM2 IL32 IRX3 ITGA5 ITGB1 JCHAIN KDR LAMB1 LIMCH1 LITAF LMNA LMO2 LRRC32 LUZP1 MACF1 MADCAM1 MAP3K11 MAP4K4 MAST4 MATN2 MCAM MCTP1 MEIS2 MEOX1 MPZL2 MSN MTPN MYH9 NAMPT NBL1 NCOA7 NDRG1 NIBAN2 NIFK NKX2-3 NNMT NR2F2 PDLIM4 PFDN2 PIM3 PKIG PLAUR PLEKHG1 PLEKHO1 PLPP3 PMAIP1 PNP PPA1 PTPN12 PTPRE PUM3 RAI14 RALGDS RASIP1 RBP5 RELL1 RFLNB RHOJ RIPOR1 RNF145 RRBP1 S100A16 SBNO2 SEMA6B SH2B2 SHB SIRAL2 SLAMF1 SLC2A3 SLC4A7 SNRK SOX17 SOX4 SOX7 SPNS2 SPRY1 SRGAP1 SRSF5 SSH1 ST8SIA4 SWAP70 SYNPO TAMALIN TCIM TGFBR2 TGM2 THBS1 THSD7A TM4SF1 TNFAIP2 TNFRSF12A TNFRSF1A TNFRSF1B TPM4 TUBB6 UBTD1 UGCG UPP1 VASP VWF WDR43 WWTR1 YPEL2 ZFP36L2 ZYX

Column: 41556_2022_866_MOESM4_ESM.xlsx-13-Unnamed_72
Caption: from nine patients with a neoplasm and nodal FL samples from ten patients (Fig. **1**)  Supplementary Tables 1–23
Genes (126): ABCG2 ADIRF AFF1 ANGPT2 ANKRD29 ANKS1A ANXA4 APOLD1 ARHGDIB ARL4A ARL6IP1 ART4 ATOH8 B2M BATF BST2 CALCOCO2 CAVIN2 CCDC186 CCL14 CCL23 CD14 CEBPD CETP CFD CFH CHMP5 CMTM8 CTSC CTSH CXCL2 CXCL3 CYB5A CYTL1 DHRS3 DNAJB4 DNASE1L3 DUSP1 EGLN1 EIF2AK2 EPHX1 ERRFI1 FAM13C FGD4 FILIP1L FKBP5 FOS FOSB FOXO3 GABRA2 GLO1 GSN H2AC6 HMGB2 HSD17B11 HSPB8 HTRA1 ID3 IFI27 IFI44L IFI6 IFIT1 IFIT3 IFITM1 IFNGR1 IRF1 JUNB JUND KCTD3 KLF9 LIFR LMCD1 LRRC1 LY6E MAOA MAP1LC3B MGP MIF MMRN1 MX1 MYH11 MYL12A NFIB NRN1 NUPR1 PAPSS2 PDK4 PERP RAMP2 RBM3 RBP7 RNF115 RNF125 S100A10 S100A6 SCP2 SEC14L1 SERTAD3 SFRP1 SH3BGRL2 SLPI SMAP2 SNCA SNCG SOD2 SPP1 SRP9 SYPL1 TACC1 TFPI TIMP3 TIPARP TM4SF18 TMCC3 TMEM176A TMEM176B TPD52L1 TSC22D3 TXNIP VAMP5 VAMP8 VIM ZBTB16 ZC3HAV1 ZFAND5 ZFP36

Column: 41556_2022_866_MOESM4_ESM.xlsx-13-Unnamed_78
Caption: from nine patients with a neoplasm and nodal FL samples from ten patients (Fig. **1**)  Supplementary Tables 1–23
Genes (141): ABCF1 ACTN1 ACTN4 ADAMTS4 ADAMTS9 AKAP13 ALDH1A1 APLNR APP ARGLU1 ARHGAP26 ARL4C ARPC5L ATP1A1 BAZ1A BCAR1 BCL3 BCL6B BMPR2 CADM1 CCDC85B CCND1 CDH5 CHD4 CHD7 COL4A1 CPE CXXC5 DAB2 DDX21 DDX3Y DLC1 ECE1 EGFL7 EIF2S2 EIF5B EMP1 ENPP2 ENPP6 EXOC3L2 FAM110D FAM43A FSCN1 GALNT1 GARRE1 GNAI2 GOLIM4 GSPT1 H1-4 H4C3 HES1 HHEX HIF1A HSPG2 IGFBP4 IRX3 ITGA1 ITGA5 JCHAIN KDR LAMB1 LIMCH1 LITAF LMNA LMO2 LRRC32 LUZP1 MACF1 MADCAM1 MAP3K11 MAP4K4 MAST4 MATN2 MCAM MEIS2 MEOX1 MSN MTPN MYH9 MYO1B NAMPT NDRG1 NKX2-3 NR2F2 ORAI2 PCDH17 PDLIM4 PLEC PLEKHG1 PLEKHO1 PLK2 PLPP3 PMEPA1 PNP PTAFR PTPN12 RAI14 RALGDS RASIP1 RBM17 RBP1 RBP5 RELL1 RFLNB RNF145 ROCK2 RRBP1 S100A16 SIRAL2 SKAP2 SLC2A3 SNRK SOCS3 SON SOX17 SOX4 SPNS2 SPRY1 SRRM2 SRSF4 ST8SIA4 SVIL SYNPO TAMALIN TCF25 TCIM TGFBR2 TGM2 THSD7A TRIM44 UBTD1 UGCG UPP1 VASP VGLL4 VWA1 WARS1 WWTR1 XRCC5 YPEL2 ZFP36L2

Column: 41556_2022_866_MOESM4_ESM.xlsx-13-Unnamed_83
Caption: from nine patients with a neoplasm and nodal FL samples from ten patients (Fig. **1**)  Supplementary Tables 1–23
Genes (100): ACAT1 ADIRF ANKRD29 ANKS1A ANXA2 APOLD1 AQP1 ARF5 ARL4A ARL6IP1 ARL6IP5 ART4 ATOH8 B2M BTG1 BTG2 C21orf91 CAVIN2 CCDC186 CCL14 CCL23 CD14 CEBPD CETP CFD CFH CMTM8 CTSC CYTL1 DDIT4 DHRS3 DNASE1L3 DUSP1 EDN1 EMCN FAM13C FKBP5 FOS FRY GABRA2 GSN H2AC6 HLA-DQA1 HLA-DRB1 HLA-DRB5 HMGB2 HSD17B11 HSPA1B ID3 IFI27 IFI44L IFI6 IFIT1 IFITM1 IFNGR1 KLF2 KLF9 KRTCAP2 LIFR LMCD1 LY6E MAOA MAP1LC3B MGP MIF MMRN1 MT-CO1 MT-CO2 MT-ND2 MT-ND3 MT2A MYL12A MYL12B NR4A1 NRN1 NUPR1 PDK4 PERP RAMP2 S100A10 S100A6 SEC14L1 SFRP1 SH3BGRL2 SLPI SNCA SNCG SOD2 SPP1 TACC1 TFPI TIMP3 TM4SF18 TSC22D3 TXN TXNIP VAMP8 ZBTB16 ZFAND5 ZFP36

Column: 41556_2022_866_MOESM4_ESM.xlsx-13-Unnamed_100
Caption: from nine patients with a neoplasm and nodal FL samples from ten patients (Fig. **1**)  Supplementary Tables 1–23
Genes (358): AAK1 ABCE1 ABCF1 ABL2 ACBD3 ACKR1 ACKR3 ACSL4 ACTB ACTG1 ACTN1 ACTN4 ACTR3 ADAMTS1 ADAMTS4 ADAMTS9 ADRM1 AKAP12 AKAP13 AP2S1 APLNR APOL1 APP ARGLU1 ARHGAP23 ARHGDIA ARHGEF15 ARID5A ARID5B ARPC5L ARRDC3 ASRGL1 ATP11C ATP1A1 ATP1B3 ATP8B1 B4GALT5 BAG3 BAZ1A BCAR1 BCL3 BCR BHLHE40 BMPR2 BZW2 C19orf53 C1QBP C2CD4B CALD1 CASKIN2 CASP4 CCDC47 CCDC85B CCL2 CCN1 CCN2 CCT2 CCT3 CD55 CD59 CD93 CDC42BPB CDC42EP2 CDK17 CDV3 CHD7 CHIC2 CLIC1 CLIC4 COL4A1 COL4A2 CORO1C CPE CREM CRIM1 CRYBG3 CSF2RB CSF3 CSRP1 CXXC5 CYP1B1 DAB2 DCAF13 DDX21 DDX24 DDX3Y DIAPH1 DKC1 DLC1 DNAJC2 EBNA1BP2 EFHD2 EGFL7 EHBP1L1 EHD1 EIF2S2 EIF3A EIF3B EIF3J EIF4A1 EIF4G1 EIF5A EIF5B ELOC EMP1 ENO1 EPAS1 ESF1 ETS1 ETS2 ETV6 EVA1C EXOC6 FAM110D FAM43A FAM89A FAM89B FERMT2 FJX1 FKBP11 FLNB FN1 FNDC3B FOSL1 FOSL2 FOXC1 FSTL1 FUBP1 GALNT1 GASK1B GJA1 GNL3 GPATCH4 GPM6A GPR4 GRPEL1 GSPT1 GTPBP4 HAPLN3 HHEX HIF1A HIPK3 HNRNPAB HNRNPM HNRNPR HNRNPU HRH1 HSP90B1 HSPA5 ICAM2 IER3 IFI16 IL6 INSIG1 ITGA5 ITGB1 JCHAIN KAZN KCTD10 KDM6B KIF5B KTN1 LAMA4 LAMB1 LAPTM4B LATS2 LDLR LITAF LMNA LRG1 LRRC32 LTV1 LUZP1 LYAR MALL MAP2K3 MAST4 MAT2A MCAM MCTP1 MEIS2 MEOX1 MESD METAP2 MFHAS1 MMRN2 MPHOSPH10 MPZL2 MRPL20 MRPL32 MRPS12 MRTO4 MSN MT-ATP8 MTHFD2 MTPN MYADM MYH9 NAMPT NCOA7 NDRG1 NECTIN2 NFE2L2 NFKB1 NHP2 NIBAN2 NIFK NME1 NNMT NOLC1 NOP10 NOP16 NOP56 NOS3 NTMT1 NUCLEOLIN OTUD4 PA2G4 PAICS PAK1IP1 PALLD PDE4B PDLIM1 PDLIM4 PDLIM5 PFDN2 PICALM PIM1 PIM3 PITPNC1 PKIG PLAUR PLEC PLEKHG1 PLEKHO1 PLEKHO2 PLPP3 PMEPA1 PNO1 PNP PNPLA8 POLR1F POMP PPA1 PPFIBP1 PPM1G PRELID1 PSMA7 PSMD7 PTPN12 PTPRE PUM3 RAB11FIP1 RAI14 RALGDS RAN RAP1B RBP5 RBPMS RCAN1 RELB RELL1 RFK RFLNB RHOC RHOJ RIOK1 RND1 RNF145 RPF2 RRBP1 RRP15 S100A16 SAMD4A SBNO2 SDF2L1 SEMA6B SERBP1 SERPINH1 SFPQ SHB SHC1 SIRAL2 SLC20A1 SLC25A37 SLC4A7 SLC7A1 SLC8A1 SLCO2A1 SLIRP SMAD3 SNRPD1 SOX17 SOX7 SPAG9 SPCS3 SPRY1 SRFBP1 SRGAP1 SRSF4 SRSF5 SSH1 STC1 STING1 STOM STX12 SWAP70 SYNCRIP SYNJ2 SYNPO TAGLN TASOR2 TGM2 THBS1 TIMP1 TLNRD1 TM4SF1 TMEM165 TMEM70 TNFAIP1 TNFRSF10B TNFRSF12A TNFRSF1A TOMM40 TOP1 TOR3A TPM3 TPM4 TRIB1 TRIM44 TSR1 TUBA1C TUBB4B TUBB6 UGCG UGP2 UPP1 UTP3 VASP VCAM1 VCL VEGFC VGLL4 VMP1 VWF WARS1 WDR1 WDR43 WWTR1 XBP1 XRN2 YBX3 YPEL2 YWHAG ZNF385D ZNF593 ZNRF1 ZYX

Column: 41556_2022_866_MOESM4_ESM.xlsx-13-Unnamed_105
Caption: from nine patients with a neoplasm and nodal FL samples from ten patients (Fig. **1**)  Supplementary Tables 1–23
Genes (195): ABCG2 ACACB ADIRF AFF1 AKR1C3 AKTIP ANKRD29 ANKS1A ANXA4 AOC3 ARID4A ARL4A ARL6IP1 ARL6IP5 ARRDC2 ATOH8 ATP5MC2 B2M BAZ2B BST2 BTG1 BTG2 C1orf115 CALCOCO2 CAVIN2 CCDC186 CCDC68 CCL14 CCND3 CCNG2 CDKN1B CDKN1C CEBPD CENPC CFD CHMP5 CHURC1 CIRBP CIRSR CLEC1A CPVL CREBRF CTSC CTSH CTTNBP2 CYB5A CYTL1 DAAM1 DDX60 DHRS3 DNAJB1 DNASE1L3 DUSP1 ECI2 EDN1 EGLN1 EGR1 EIF3E EPHX1 ERRFI1 FABP5 FAM13C FBXO31 FCGRT FGD4 FKBP5 FOS FOSB FOXO3 FRY FTH1 FZD4 GABRA2 GFOD1 GIMAP1 GIMAP4 GIMAP7 GIMAP8 GLUL GNG11 GSN H1-10 H2AC6 HERPUD1 HLA-B HLA-C HLA-DRB5 HLA-F HMGB2 HMGN2 HRCT1 HSD17B11 HSPA1A HSPA1B IER2 IFI27 IFI44L IFI6 IFIT1 IFIT3 IFITM1 IFNGR1 INTS6 IRF1 IRF2BP2 ITM2A JUN JUNB JUND KCTD3 KLF2 KLF4 KLF9 LGALS3 LIFR LMCD1 LPAR6 LRATD2 LRRC1 LY6E LYST MAOA MAP1LC3B MGST2 MT1X MTUS1 MX1 MXRA7 NCK1 NFIA NFIB NKTR NOSTRIN NR4A1 NR4A2 NRN1 NUDT16 NUPR1 OAS1 OSBPL1A PDK4 PHF3 PLAT PPARG PPP1R10 PRCP PSMB9 RAMP2 RASAL2 RBP7 RGCC RIGI RNF115 RNF125 SAMD9L SEC14L1 SELENOP SERTAD3 SH3BGRL SH3BGRL2 SMCHD1 SPARCL1 SPP1 TACC1 TFPI TIMP3 TIPARP TLE1 TMCC3 TMEM204 TMSB4X TMT1A TNRC6B TPD52L1 TRIM25 TSC22D3 TSNAX TSPAN7 TXNIP UBB UBC UBE2L6 UBE2S VAMP8 VIM WNK1 XAF1 ZBTB16 ZC3HAV1 ZFAND5 ZFP36 ZFP36L1 ZFYVE21 ZMYND8 ZNF22

Column: 41556_2022_866_MOESM4_ESM.xlsx-13-Unnamed_111
Caption: from nine patients with a neoplasm and nodal FL samples from ten patients (Fig. **1**)  Supplementary Tables 1–23
Genes (79): AAK1 ABCF1 ACTN1 ADAMTS4 ADAMTS9 AKAP12 ALAS1 ARID5B BACH1 BAZ1A BCAR1 C2CD4B CASKIN2 CASP4 CDV3 CNKSR3 COL18A1 DDX21 DLC1 EIF2S2 EIF4A1 EIF5 EIF5A EIF5B EMP1 ETF1 EVA1C FAM43A FERMT2 GIT1 GNAI2 H4C3 HIF1A HMOX2 IER3 IRF1 IRF8 JCHAIN LDLR LMNA LUZP1 MAFF MAP3K8 MAT2A MYC NAMPT NCOA7 NFE2L2 NFIL3 NIP7 NNMT PRELP PUM3 PXDC1 RAI14 RALGDS RBP1 RHOU ROCK2 RRBP1 SBNO2 SERBP1 SHB SLC25A25 SOCS3 SPAG9 SPHK1 SRRM2 SRSF5 TGFB2 TGM2 THBD TMEM70 TNFAIP2 TNFRSF12A TPM4 WARS1 WNK1 YBX3

Column: 41556_2022_866_MOESM4_ESM.xlsx-13-Unnamed_116
Caption: from nine patients with a neoplasm and nodal FL samples from ten patients (Fig. **1**)  Supplementary Tables 1–23
Genes (48): ACKR4 ARF5 ARL4A ART4 B2M BST2 CALCRL CAVIN2 CFD CLDN10 DDIT4 DNAJB4 DNASE1L3 DUSP1 GIMAP7 GJC2 HLA-DRB1 HLA-DRB5 HMGB2 HSPA5 IFI27 IFI6 IFIT1 IGFBP7 KLF2 KRTCAP2 LAPTM4A MFAP4 MGP MIF NR4A1 NR4A2 NTS PDE4B PLPP1 PPDPF PPIC RAMP3 RARRES2 SDHD SELENOW SRGN TSC22D1 TSC22D3 TSPAN7 TXNIP UBR3 ZFP36L1

Column: 41556_2022_866_MOESM4_ESM.xlsx-13-Unnamed_122
Caption: from nine patients with a neoplasm and nodal FL samples from ten patients (Fig. **1**)  Supplementary Tables 1–23
Genes (135): ABCF1 ACKR2 ACKR3 ACTN1 ACTN4 ADAMTS4 ADAMTS9 AKAP12 ANKRD1 ARFGAP3 ARGLU1 ARPC5L BAZ1A BCAR1 BMX BTN3A2 C2CD4B CASKIN2 CAV1 CCL2 CD200 CD24 CDV3 CEMIP CHD4 CITED4 CLDN5 CNKSR3 COL18A1 COL4A1 COL4A2 DAPK3 DDX21 DIPK2B DLC1 EEF2 EHD1 EIF2S2 EIF3J EIF4A1 EIF5A EIF5B ERF EVA1C FAM43A FERMT2 FHL3 FILIP1 FJX1 GJA1 GNAI2 GNL3 H4C3 HDGFL3 HIF1A HIVEP1 HMOX2 HNRNPAB HNRNPDL HSPD1 IRF8 JCHAIN LDLR LGALS1 MAP1LC3A MAP3K11 MT-ATP8 MT1X MT2A NFKB1 NFKB2 NNMT NOP56 NUCLEOLIN PIM3 POR PPA1 PPP1R18 PRELID1 PRELP PRSS23 PSMD7 PTPN11 PTPN12 PUM3 PXDC1 RAI14 RALGDS RBP1 RELB RGS16 RHOC RHOJ RHOU RNF19A RNF19B ROCK2 RRBP1 SAMD4A SBNO2 SERBP1 SERPINB9 SERPINE1 SHB SINHCAF SLC25A6 SLC41A1 SLC4A7 SLC7A1 SOX7 SPHK1 SQLE SRSF5 TAX1BP3 TGFB2 TGM2 THBD TMEM70 TNFAIP1 TNFAIP2 TNFRSF12A TNIP2 TNXB TOP1 TRAF1 TRIB3 TTC9 TUBB6 VSIR VWF WARS1 WDR43 YBX3 ZC3H15 ZYX

Column: 41556_2022_866_MOESM4_ESM.xlsx-13-Unnamed_127
Caption: from nine patients with a neoplasm and nodal FL samples from ten patients (Fig. **1**)  Supplementary Tables 1–23
Genes (84): ACKR1 ACKR4 ARL4A B2M BST2 CALCRL CAVIN2 CAVIN3 CHMP1B CXCL2 CXCL3 DDIT4 DLL1 DNAJB4 DUSP1 DYNLL1 EFNA1 EGFL7 EIF2AK2 FOS FOSB GIMAP7 GJA4 HES1 HLA-DRB1 HLA-DRB5 HSPA8 ID2 IFI27 IFI27L2 IFI6 IFIT1 IGFBP7 ISG15 ITGA6 ITM2A ITM2C JUN JUNB JUND KLF2 KRT10 KRTCAP2 LYL1 MAF MGP MGST2 MIF MX1 MXRA7 NHERF2 NPC2 NR4A1 NR4A2 NTS PDE4B PLA2G5 PLCXD3 PLVAP PROCR RAMP3 RARRES2 RSRP1 S100A4 SDHD SELENOK SELENOW SLC40A1 SLPI SPARCL1 SRGN SRP9 TMEM176A TSC22D1 TSC22D3 TSPAN13 TSPAN5 TSPAN7 TXNIP TXNRD2 TYMP UBR3 ZFP36 ZFP36L1

Column: 41556_2022_866_MOESM4_ESM.xlsx-13-Unnamed_133
Caption: from nine patients with a neoplasm and nodal FL samples from ten patients (Fig. **1**)  Supplementary Tables 1–23
Genes (104): ADAMTS4 AEBP1 ANGPTL4 AP2S1 ARHGAP29 ARPC5L B4GALT5 BAZ1A BCAR1 C11orf96 CARHSP1 CD36 CD93 CDC42EP1 CDV3 CEMIP CLDN5 CMTM7 CTSD DAB2 DAPK3 DDX21 DDX3Y DLC1 DUSP6 EEF2 EGFL7 EHD1 EIF2S2 EIF3J EIF4A1 EIF5A EMILIN1 EVA1C FAM107B FTL GAK GALNT1 GPR4 GSTO1 H4C3 HIC1 HSPD1 IFITM2 IRX3 ITGA5 ITSN2 JCHAIN KIF5B LIMK2 LITAF LUZP1 LYZ MAP2K3 MAST4 MEF2C MMP9 MYO1B NAMPT NFE2L2 NR2F1 P4HB PAK2 PDE6G PDLIM3 PFDN2 PHACTR2 PIM3 PLEKHO1 PPFIBP1 PPM1G PRELID1 PTPN12 RAI14 RAP1B RHOU RNF145 RRBP1 S100A16 SAMD4A SAT1 SBNO2 SEMA3A SEMA4C SERBP1 SET SIRAL2 SLC7A8 SPHK1 SPRED1 SQSTM1 SRSF5 STAB1 TFPI2 TIMP1 TMEM217 TNFAIP8 TNFRSF12A TNFSF10 TPM4 UGCG VEGFA WDR43 WWTR1

Column: 41556_2022_866_MOESM4_ESM.xlsx-13-Unnamed_138
Caption: from nine patients with a neoplasm and nodal FL samples from ten patients (Fig. **1**)  Supplementary Tables 1–23
Genes (103): ADIRF AP3S1 APOLD1 ARL4A ART4 BST2 BTG2 C12orf57 CALCRL CAV1 CAVIN2 CD24 CD74 CDC42EP4 CEBPD CHD9 CSF1 CTSC CTSH CXCL11 CYB5A DDIT4 DUSP1 EGR1 FIBIN FKBP5 FOS FOSB FXYD5 FXYD6 GADD45B GPRC5C HERPUD1 HLA-B HLA-C HLA-DRA HLA-DRB1 HLA-DRB5 HLA-F HMGB2 HSD17B11 HYAL2 IFI27 IFI44L IFI6 IFNGR1 IGF1 IGFBP3 IL34 IMP3 IRF1 IRF9 JUNB JUND KITLG KLF2 KLF4 KLF9 LHFPL6 LTF LY6E MAF MED24 MEIS2 MEST MGST2 MXD4 MYC NPPC NR4A1 NTNG1 NUDT16 NUPR1 PAPSS1 PEX2 PM20D1 PNRC1 PRSS23 PSMB9 RAMP3 RASSF9 RCL1 RGS3 RHOB S100A3 S100A4 SGCE SOCS2 SPARCL1 SPOCK2 TBC1D4 TFPI TM4SF18 TNFAIP3 TSC22D1 TSC22D3 TSPAN5 TSPO TXNIP ZBTB16 ZFAND5 ZFP36 ZFP36L2

Column: 41556_2022_866_MOESM4_ESM.xlsx-13-Unnamed_144
Caption: from nine patients with a neoplasm and nodal FL samples from ten patients (Fig. **1**)  Supplementary Tables 1–23
Genes (56): ACTN1 ADAMTS4 ARGLU1 ARID5B BAZ1A CD200 CNKSR3 CREM CYP1B1 DDX21 DDX3Y DDX5 DLC1 EIF3J FERMT2 FHL3 FILIP1 H4C3 HIF1A HNRNPDL ITGAV JCHAIN LDLR MRC1 MT-ATP8 MT-ND5 MYC NAMPT PIK3R1 PLAT POR PRELP RAI14 RALGDS RBP1 RDX RGS16 RNF19B RRBP1 SLC4A7 SLC7A1 SOCS3 SPAG9 SRRM2 SRSF5 TCF25 TCF4 TGM2 TIE1 TMEM70 TNFRSF12A TSHZ2 TTC9 UGCG WARS1 YBX3

Column: 41556_2022_866_MOESM4_ESM.xlsx-13-Unnamed_149
Caption: from nine patients with a neoplasm and nodal FL samples from ten patients (Fig. **1**)  Supplementary Tables 1–23
Genes (54): APOLD1 ARF5 ARL4A ART4 B2M BST2 CALCRL CAVIN2 CAVIN3 CDH11 CFD DDIT4 DNASE1L3 DUSP1 ELN GIMAP7 GJA4 GJC2 HLA-DRB1 HLA-DRB5 HMGN2 HTR2B HYAL2 IFI27 IFI6 IFIT1 IGFBP7 ISG15 ITGB1BP1 KLF2 KRTCAP2 MGP MIF NR4A2 NUDT4 OAS1 PDE4B PPIC PROCR RAMP3 RARRES2 SDHD SELENOW SRGAP3 SRP9 TMEM14C TSC22D1 TSC22D3 TSPAN5 TSPAN7 TSPO TXNIP UBR3 ZFYVE21

Column: 41556_2022_866_MOESM4_ESM.xlsx-13-Unnamed_155
Caption: from nine patients with a neoplasm and nodal FL samples from ten patients (Fig. **1**)  Supplementary Tables 1–23
Genes (154): ABCF1 ACKR3 ACTG1 ADAMTS4 ADAMTS9 AKAP12 ANAPC5 ANGPT2 ARGLU1 ARHGAP23 ARHGDIA ARPC2 ARPC5L BACE2 BAZ1A BCAR1 BIRC3 C2CD4B CARHSP1 CAVIN1 CCL2 CCN1 CCND1 CDC37 CDV3 CEBPD CEBPZ CHD4 CITED4 COL4A1 COL4A2 CRK CXCL2 DAPK3 DDX18 DDX21 DDX5 DLC1 DNAJC15 DNAJC8 EEF1B2 EEF2 EGLN3 EGR3 EIF3A EIF3J EIF4A1 EIF4G1 EIF5B EMILIN1 FAM43A FBLIM1 FGFR1 FOSL2 FSTL1 GNAI2 GNL3 GSPT1 GTPBP4 H4C3 HERC2 HIF1A HNRNPAB HSPG2 IL3RA ITGAV ITGB1 JCHAIN LAPTM4B LATS2 LDB2 LDHA LDLR LITAF MACF1 MAFF MAP2K3 MAP7D3 MT-ATP8 MT2A MYC MZT2A NAMPT NAP1L1 NCOA7 NFKB2 NIFK NNMT NOP53 NUCLEOLIN OST4 PAK2 PAWR PDLIM1 PHLDB2 PIM3 PNP PRELID1 PRELP PTGS2 PTMS PUM3 PXDN RAB13 RAI14 RALGDS RASIP1 RBP1 RNF19A ROBO4 RRBP1 S100A16 SAMD4A SELENOM SEMA3A SERBP1 SERPINB9 SET SLC25A6 SLC4A7 SLC7A1 SOCS3 SPHK1 SRGAP1 SRRM2 SRSF5 SUPT6H SVIL SYNGR2 TAMALIN TANC1 TBC1D9B TCEAL3 TDG TGFB2 TGM2 THBD THBS1 THY1 TMEM70 TNFAIP1 TNFAIP3 TNFRSF12A TOMM7 TOP1 TPM4 TSN TSSC4 UGCG UVRAG VWF WARS1 YBX3 ZYX

Column: 41556_2022_866_MOESM4_ESM.xlsx-13-Unnamed_160
Caption: from nine patients with a neoplasm and nodal FL samples from ten patients (Fig. **1**)  Supplementary Tables 1–23
Genes (57): A2M ABI3BP AKR1C1 AKR1C3 ANXA1 ARL4A B2M BST2 C6orf141 CALCRL CAVIN2 CCL21 CD9 CFH CRIP1 CTSZ EFNA1 EPHX1 FGL2 FOS GAS6 GIMAP7 GNG11 HERPUD1 HLA-DRB1 HLA-DRB5 HMGB2 HSPA1A HSPA1B IFI27 IFI6 IGFBP7 ITM2B KLF2 KRTCAP2 LAPTM4A LY6E LYVE1 MAF MFAP4 MGP MGST2 MIF MXRA7 NT5E PLAC9 PLPP1 RSRP1 S100A10 S100A11 SCN3A SELENOW SYPL1 TMBIM4 TSC22D3 TUBA1A TXNIP

Column: 41556_2022_866_MOESM4_ESM.xlsx-13-Unnamed_171
Caption: from nine patients with a neoplasm and nodal FL samples from ten patients (Fig. **1**)  Supplementary Tables 1–23
Genes (5): BST2 HLA-DRB5 IFI27 IFI6 RAMP3

Column: 41556_2022_866_MOESM4_ESM.xlsx-13-Unnamed_177
Caption: from nine patients with a neoplasm and nodal FL samples from ten patients (Fig. **1**)  Supplementary Tables 1–23
Genes (12): BHLHE40 JCHAIN KRT18 LMNA MT1E MT2A PNP RRBP1 SAT1 SERPINB9 SRSF5 TGM2

Column: 41556_2022_866_MOESM4_ESM.xlsx-13-Unnamed_182
Caption: from nine patients with a neoplasm and nodal FL samples from ten patients (Fig. **1**)  Supplementary Tables 1–23
Genes (12): ARL4A B2M BST2 GIMAP7 HLA-B HLA-DRB5 IFI27 LYSMD2 PNRC1 TXNIP ZBTB16 ZFP36

Column: 41556_2022_866_MOESM4_ESM.xlsx-13-Unnamed_188
Caption: from nine patients with a neoplasm and nodal FL samples from ten patients (Fig. **1**)  Supplementary Tables 1–23
Genes (274): ABL1 ACSL4 ADAMTS1 ADAMTS4 ADM AKAP12 AKAP13 AKIRIN1 ALDH1A3 AMD1 APOD APOL1 APP ARID5A ARID5B ARPC5L ATP1B3 B4GALT1 BAG3 BAZ1A BCL3 BHLHE40 BIN1 BOC BTG2 BTG3 C11orf96 C7 CAMK2N1 CAVIN1 CCDC71L CCL2 CCND2 CCNI CCNL1 CDC42EP4 CDC42SE1 CDKN1A CEBPB CEBPD CEBPZ CHD1 CKB CLIP1 CPB1 CREM CRISPLD2 CSRNP1 CTNNAL1 CTSC CTSL CXXC5 CYCS CYGB DAB2 DDX18 DDX21 DDX27 DNAJA1 EEF1A1 EEF1B2 EEF1D EEF2 EFHD2 EIF1 EIF1B EIF3A EIF3B EIF3J EIF4A1 EIF5 EIF5A EIF5B ELL2 EML4 EMP2 ENG ETF1 ETHE1 ETS2 EVA1B FAM43B FAU FBL FERMT2 FGF18 FGF2 FGF7 FGFR1 FOSL1 FOSL2 FSTL3 GADD45B GFPT2 GLUL GNL3 GPATCH4 GPRC5A GSPT1 GTPBP4 H3-3B H4C3 HAS1 HAS2 HDGF HES1 HHIP HIC1 HLA-E HNRNPAB HNRNPF HSP90AA1 HSP90AB1 HSPB6 HSPD1 HSPE1 HSPH1 HTRA3 ICAM1 ID1 ID2 ID3 IER3 IER5L IFI16 IFITM2 IGFBP3 IGFBP7 IL1R1 IL6 INSIG1 IPO7 IRF1 JCHAIN JMJD1C JUNB KDM6B KLF16 KLF9 KPNA2 LAMB1 LDHA LDLR LITAF LMNA LRRC59 LRRFIP1 LZTS2 MAFF MAP3K8 MAT2A MCL1 METRNL MGP MIDN MLLT11 MT1A MT2A MTHFR MYC MYOC NABP1 NAMPT NECTIN2 NEGR1 NFIL3 NFKBIA NNMT NOLC1 NOP16 NOP53 NOP56 NOP58 NPM1 NR2F1 NR4A1 NR4A3 NUCLEOLIN NXT1 PA2G4 PABPC1 PABPC4 PDE4D PDLIM4 PFDN2 PHLDA1 PIM1 PIM3 PLAT PLAU PLAUR PLEKHA4 PLEKHM2 PLK3 PNO1 PNRC1 PRRC2C PRRX2 PTGDS PTMA PTN PTPN12 PTX3 PXDC1 RACK1 RANBP2 RARA RBM39 RDH10 REL RGCC RGS16 RRBP1 RSL1D1 RSPO3 RYBP SERBP1 SET SFRP1 SGK1 SH3BP5 SH3PXD2A SLC20A1 SLC25A5 SLC25A6 SLC2A3 SLC39A14 SLC3A2 SLC4A7 SNRPB SOCS3 SOD2 SPART SPON2 SPSB1 SRRM2 SRSF2 SRSF3 SRSF5 SRSF7 SSBP4 STAT3 TAGLN TAMALIN THBS1 TMEM176A TNFAIP2 TNFRSF12A TNNT3 TOMM7 TOP1 TPT1 TRIB1 TRIM47 TRIOBP TUBA1C TUBB4B TUBB6 UAP1 UBA52 UGCG UGDH VASN VEGFA WDR43 WNT2 WT1 WWTR1 XBP1 YBX3 YWHAG ZFP36L1 ZNF331 ZYX

Column: 41556_2022_866_MOESM4_ESM.xlsx-13-Unnamed_193
Caption: from nine patients with a neoplasm and nodal FL samples from ten patients (Fig. **1**)  Supplementary Tables 1–23
Genes (129): ABCA10 ABCA6 ABCC9 ABI3BP ADAMTS6 ADIRF AKR1C1 AKR1C3 ANXA2 ANXA4 AOX1 AP3S1 ARF5 ARHGAP29 ARL6IP5 B2M BMP4 C1QTNF3 C1QTNF7 CAVIN3 CCDC186 CCDC80 CCN1 CCN2 CCN5 CD47 CD99 CFH CHL1 CHRDL1 CLEC3B COL1A1 COL1A2 COL3A1 COL5A1 COL5A2 COL6A3 CPE CPXM2 CRABP2 CRIP1 CRYAB CSF1 CST3 CTHRC1 CTSK CYB5A CYP1B1 DDIT4 DNASE1L3 ECM1 ELN FAM13A FAP FBN1 FIBIN FKBP5 FN1 FNDC1 FRMD6 FSTL1 GAS1 GPX8 HMCN1 IFI27 IFI44L IFI6 IFIT1 IFIT3 IFITM1 IGFBP5 ISG15 ITGA11 ITGBL1 KRTCAP2 LAPTM4A LEPR LGALS3 LOX LRRC17 LUM LY6E MATN4 MFAP4 MFAP5 MTSS1 MXRA5 MYL12A MYL9 NDFIP1 NOVA1 NTRK2 NUCB2 OAS1 OLFML2B OMD PDGFD PDK4 PIGP PIGT PIK3R1 PLA2G5 PLAC9 PPDPF PPIC PRG4 PRRX1 PRSS23 PTHLH RAB8B RASSF4 RHOB RSRP1 S100A10 SDC2 SERPING1 SFRP4 SLPI SOCS1 SPARC SSR3 TMEM50A TNXB TSC22D3 TSPAN8 TWIST1 TXNIP VGLL4 VIT

Column: 41556_2022_866_MOESM4_ESM.xlsx-13-Unnamed_199
Caption: from nine patients with a neoplasm and nodal FL samples from ten patients (Fig. **1**)  Supplementary Tables 1–23
Genes (242): A2M ABCF1 ABL1 ACSL4 ADAMTS1 ADAMTS4 ADM AHI1 AKAP12 AKAP13 AKIRIN1 ALDH1A3 AMD1 ANGPTL4 ANTXR2 APOD APOL1 ARID5A ARID5B ATP1B3 B4GALT1 BAZ1A BCL3 BHLHE40 BMERB1 BTG1 BTG3 C11orf96 C7 CAMK2N1 CCDC71L CCL2 CCNL1 CD248 CDC42EP4 CDKN1A CDV3 CEBPB CEBPD CEBPZ CHD1 CHD4 COL12A1 COL18A1 CREM CRISPLD2 CRLF1 CSNK1A1 CSRNP1 CSRP1 CTNNAL1 CTSC CTSL CXCL2 CXXC5 DAB2 DDX21 DDX3X DDX5 DNAJA1 DPT EDNRB EEF1B2 EFHD2 EIF1B EIF3A EIF3J EIF4A1 EIF5 EIF5B EML4 EMP1 EMP2 ENG ETF1 ETS2 EVA1B FERMT2 FGF18 FGF7 FGFR1 FMO2 FOSB FOSL2 FZD8 G0S2 GADD45B GFPT2 GLIS2 GNL3 GPRC5A GPX3 GSPT1 H3-3B HAS1 HAS2 HDGF HHIP HIC1 HLA-E HNRNPAB HNRNPF HNRNPU HOXA10 HSP90AA1 HSP90AB1 HSPD1 HTRA3 ICAM1 ID1 ID2 IER3 IER5L IFI16 IFITM2 IGFBP3 IGSF10 IL1R1 IL6 INSIG1 IRF1 ITM2C JCHAIN JUNB KCNE4 KDM6B LAMB1 LDHA LDLR LITAF LMNA LRRFIP1 LXN MAFF MARCKSL1 MAT2A MCL1 MIDN MLLT11 MYC NABP1 NAMPT NCALD NECTIN2 NEGR1 NFATC1 NFIL3 NFKBIZ NHERF2 NNMT NOLC1 NOP53 NOP56 NPM1 NR2F1 NR4A1 NR4A3 NUCLEOLIN PABPC1 PABPC4 PDE4D PDLIM4 PFDN2 PI16 PIM1 PIM3 PKDCC PLA2G2A PLAT PLAU PLAUR PLEKHA4 PLEKHH2 PLK3 PNO1 PNRC1 PPP1R15B PRRX2 PTGDS PTGER4 PTMA PTN PTX3 RARA RARRES1 RBM25 RBM8A RBMS1 RDH10 REL RGCC RGS16 RGS2 RHOQ RRBP1 RSPO3 SERBP1 SERTAD1 SET SFPQ SH3BP5 SH3PXD2A SLC20A1 SLC2A3 SLC4A7 SMOC2 SOCS3 SOD2 SOX4 SPHK1 SPON2 SPRY1 SRPX SRPX2 SRRM2 SRSF3 SRSF5 SRSF7 THBS1 TNFAIP2 TNFRSF12A TNNT3 TOMM7 TOP1 TPT1 TRIB1 TRIM47 TSHZ2 TUBA1C TUBB4B TUSC3 UAP1 UGCG UGDH VASN VCL VEGFA WWTR1 YBX3 YWHAG ZBTB7A ZNF331

Column: 41556_2022_866_MOESM4_ESM.xlsx-13-Unnamed_204
Caption: from nine patients with a neoplasm and nodal FL samples from ten patients (Fig. **1**)  Supplementary Tables 1–23
Genes (136): ABCA10 ABCC9 ABI3BP ADIRF AFF3 AHR AKR1C2 AKR1C3 ANGPTL1 ANXA2 ANXA4 AOX1 AR ARRDC3 B2M BMP4 BST1 CAV1 CAVIN3 CBR1 CCDC80 CCN1 CCN5 CD74 CD99 CES1 CFD CFH CHRDL1 CLEC3B COL1A1 COL1A2 COL3A1 COL6A3 COMT CRIP1 CRYAB CST3 CTHRC1 CXCL12 CXCL14 CYB5A CYBRD1 CYP1B1 DDIT4 DEPP1 DHRS3 ELN EPHX1 FAM13A FAM180B FBLN1 FBN1 FGL2 FIBIN FKBP5 FN1 GAS1 GDF10 GLUL GNG11 GPNMB HLA-B HLA-C HLA-DRB1 HMCN1 HMCN2 HOXC9 IFI27 IFI6 IFITM1 IGFBP5 ITGBL1 ITM2A JADE1 KCNJ8 KRTCAP2 LAPTM4A LEPR LGALS3 LRRC17 MAFB MEOX2 MFAP4 MFAP5 MT1E MT1M MT1X NBL1 NDFIP1 NUCB2 NUPR1 OGFRL1 OSR1 PCOLCE2 PDK4 PIGT PIK3R1 PLAC9 PLS3 PODN PPDPF PPIC PRRX1 RAMP2 REXO2 S100A10 S100A4 S100A6 SAMHD1 SCP2 SDHD SERPINI1 SFRP2 SFRP4 SHOX2 SLPI SNAI2 SPARC SSR3 STK17B TIPARP TNXB TPPP3 TSC22D1 TSC22D3 TSKU TSPAN8 TSPO TXNIP USP53 VIT XG ZBTB16 ZFAND5 ZFHX4

Column: 41556_2022_866_MOESM4_ESM.xlsx-13-Unnamed_210
Caption: from nine patients with a neoplasm and nodal FL samples from ten patients (Fig. **1**)  Supplementary Tables 1–23
Genes (295): A2M ABCA9 ABCF1 ABL1 ACSL4 ADAMTS1 ADAMTS4 ADM AHI1 AKAP12 AKAP13 AKIRIN1 ALDH1A3 AMD1 ARID5A ARID5B ATP1B3 B4GALT1 BAZ1A BCL3 BHLHE40 BTG1 BTG3 C11orf96 C1QTNF1 C7 CAMK2N1 CCDC71L CCL2 CCNL1 CD248 CDC42EP4 CDC42SE1 CDKN1A CDV3 CEBPB CEBPD CEBPZ CHD1 CHSY1 CLIP1 COL12A1 COL18A1 COL4A2 COL6A1 CREM CRISPLD2 CSNK1A1 CSRP1 CTNNAL1 CTSC CTSL CXCL2 CXXC5 CYCS DAB2 DDX18 DDX21 DDX24 DDX3X DDX5 DNAJA1 DNAJC2 DNTTIP2 EDNRB EEF1B2 EFHD2 EIF1B EIF3A EIF3B EIF3J EIF4A1 EIF4G1 EIF5 EIF5A EIF5B ELL ELL2 EML4 EMP1 EMP2 ENG ERRFI1 ETF1 ETHE1 ETS2 FAM20C FBL FERMT2 FGF10 FGF18 FGF7 FGFR1 FMO2 FOSL1 FOSL2 FZD8 G0S2 GFPT2 GJA1 GLIS2 GNL3 GPATCH4 GPRC5A GPX3 GSPT1 GTPBP4 HAS1 HAS2 HHIP HIC1 HLA-E HNRNPAB HNRNPU HSP90AB1 HSPA5 HSPA9 HSPD1 HSPE1 HSPH1 HTRA3 ICAM1 ID1 ID2 IER5L IFI16 IFITM2 IGFBP3 IL1R1 IL6 INSIG1 IPO7 IRF1 ITGA5 JCHAIN JUNB KCNE4 KCTD20 KDM6B KLF9 LAMB1 LARP4 LARP6 LDHA LDLR LITAF LMNA LRRC59 LRRFIP1 MARCKSL1 MAT2A MCL1 METRNL MIDN MLLT11 MRGPRF MT1A MT1M MTHFR MYC NABP1 NAMPT NASP NCOR2 NECTIN2 NEGR1 NFIL3 NGFR NHERF2 NIP7 NNMT NOLC1 NOP16 NOP56 NOP58 NPM1 NR2F1 NR4A1 NR4A3 NUCLEOLIN NXT1 OSMR PA2G4 PABPC1 PABPC4 PAPPA PCDH9 PDE10A PDE4D PDLIM4 PDPN PEG10 PFDN2 PI16 PIM1 PIM3 PITPNB PLAT PLAU PLAUR PLEKHA4 PLEKHM2 PLK2 PLK3 PLPP3 PNO1 PNRC1 PPP1R15B PRRC2C PRRX2 PTGDS PTGS2 PTMA PTN PTX3 PUM3 RALGDS RAN RANBP2 RARA RARRES1 RASD1 RBM25 RBM39 RBMS1 RDH10 REL RGCC RGS16 RGS2 RHOQ RPF2 RRBP1 RRP15 RSPO3 RUNX1 SERBP1 SET SFPQ SGK1 SH3BP5 SH3PXD2A SLC20A1 SLC25A5 SLC2A3 SLC39A14 SLC4A7 SLC7A2 SMAD3 SMOC2 SNRPB SOCS3 SOD2 SPART SPHK1 SPON2 SPSB1 SRGAP1 SRPX SRRM2 SRSF2 SRSF3 SRSF5 SRSF7 STAT3 STK40 SVEP1 SYNCRIP TAF1D THBS1 TLNRD1 TNFAIP2 TNFAIP6 TNFRSF12A TNFRSF1A TOMM40 TOP1 TRA2B TRIB1 TRIP10 TSHZ2 TUBA1C TXLNA TXLNG UAP1 UGCG UTP3 VASN VCL VEGFA WDR43 XBP1 YBX3 YWHAG ZNF331
